Paper: PMC4021617
Source: Rummagene, which extracts columns of genes from supplementary tables. Genes are given as human symbols even where the study used another organism, and not in the table's order.

Column: 1756-6606-7-24.nxml--Gene_name
Caption: the remaining synapsin reporter-negative cells to explore the expression of neuronal genes (see Table **1**)  Primer sets used in RT-PCR analysisSYN1DCXTUBB3MAP2VGLUT1SCN1AGRIN1GRIA1endo BRN2endo NEUROD1ACTB
Genes (9): ACTB DCX GRIA1 GRIN1 MAP2 SCN1A SLC17A7 SYN1 TUBB3
